Gene lists read by software from the paper's tables and supplementary files (Rummagene). Names were converted to human gene symbols, whatever the organism studied; row order is not kept.

Genes (17): SLC43A1, SLC1A2, SLC7A8, SLC38A2, SLC1A1, SLC1A7, SLC7A7, SLC7A3, SLC43A2, SLC1A4, SLC1A3, SLC38A1, SLC7A6, SLC1A6, SLC7A1, SLC38A4, SLC7A2
Column: fchem-05-00124.nxml--Gene_name
Caption: tissue expression patterns, substrate specificity and sensitivity to pH or hormones (Utsunomiya-Tate et al., **1**)  Summary of AA transportersSLC38A1SLC38A2SLC38A4SLC1A4*SLC1A5SLC6SLC38*SLC7A5SLC7A8SLC43A1SLC43A2SLC7SLC16*SLC6A14SLC7A1SLC7A2SLC7A3SLC7A7SLC7A6SLC1A1SLC1A2SLC1A3SLC1A6SLC1A7*SLC7A11

Paper: PMC5775220
